Gene lists read by software from the paper's tables and supplementary files (Rummagene). Names were converted to human gene symbols, whatever the organism studied; row order is not kept.

Genes (231): ABCC11 ABCG2 ACKR1 ACP3 ADAM33 ADAMTS4 ADCY2 ADGRD1 ADGRL1 AIF1 AK5 ANGPTL4 ANO5 ANXA1 AOC1 APLF APOL4 ARRDC3 ASPG ATF7IP2 ATP13A2 ATP6V0E2 B2M B3GAT1 BCAT1 BHLHA15 BIRC3 BOK BST2 C1orf226 C4A C4B C6orf52 C8orf34 CACNA2D1 CAMK2N1 CARD6 CASP1 CAV2 CCDC154 CCL5 CCN3 CD38 CD48 CD55 CFH CIB2 CLDN5 CLEC2B CLIC2 CNKSR2 COL22A1 CPXM1 CSRP2 CTSS CXCL10 CXCR4 DDX60 DLC1 DNER EEF1A2 EFNB2 ELN EMCN EPHA7 EPSTI1 ERAP2 EVI2A F5 FBXO41 FLG FMO2 FOXF1 FRZB GABRP GATA2 GDF15 GEM GIMAP7 GMNN GP2 GPM6A GRIN3A HAVCR2 HBA1 HBA2 HBB HLA-DMB HPGD HPN ID2 IFI27 IFI44 IFIT1 IFIT3 IFITM1 IL18 IL20RA IL33 IL5RA INHBA IRAG2 ITGB3BP ITGB6 KCNAB1 KL KLF10 LSAMP LSM6 MACC1 MCTP1 MET MPHOSPH6 MRPL33 MS4A8 MSMB MT1G MYC MZB1 NCKAP5 NEFH NELL1 NKD1 NMI NOMO3 NR4A2 NR4A3 NR5A2 NRXN1 OLFM4 OPRK1 OR51C1 OR51E2 PAK1IP1 PCDH17 PCDHB13 PCSK6 PDE11A PEBP4 PFDN4 PHLDB2 PKHD1 PLAUR PLEKHG1 PLOD2 PLP1 POTEF POTEI PPIL3 PRELID2 PRXL2C PSMB8 PSMB9 PTN PTPRC PTPRT PTPRZ1 RASD2 RBBP8 RBP7 RCAN1 RDH16 RGPD8 RNF43 RPL17 RPL27 RPL31 RPL36A RPL9 RPS11 RPS27 RPS27A RPS29 RPS3A RTP4 S100A2 S100A4 S100A9 S100P SAMD1 SAMD9L SCLT1 SELENOP SERPINB1 SERPINB11 SERPINE1 SERPINE2 SHISA9 SIM2 SLC18A2 SLC19A2 SLC22A3 SLC25A18 SLC25A24 SLC2A3 SLC2A4 SLIT1 SLITRK6 SNAP91 SP8 SPRY4 SPTSSB SRGN ST8SIA4 ST8SIA6 STARD4 STC1 STC2 SULT1C2 SV2B SYT16 TGM4 THBD TM4SF1 TM4SF18 TM7SF2 TMEM178A TMEM229B TMEM97 TMSB4X TRPM6 TSC22D3 TSPAN11 TSPAN7 TYW1B UCHL1 UQCRB VCAM1 ZNF208 ZNF580 ZNG1E
Column: 41698_2025_817_MOESM4_ESM.xlsx-TAN_high-grade_Black_vs_White-Ens

Genes (233): ABCC11 ABCG2 ACKR1 ACP3 ADAM33 ADAMTS4 ADCY2 ADGRD1 ADGRL1 AIF1 AK5 ANGPTL4 ANO5 ANXA1 AOC1 APLF APOL4 ARRDC3 ASPG ATF7IP2 ATP13A2 ATP6V0E2 B2M B3GAT1 BCAT1 BHLHA15 BIRC3 BOK BST2 C1orf226 C4A C4B C6orf52 C8orf34 CACNA2D1 CAMK2N1 CARD6 CASP1 CAV2 CCDC154 CCL5 CCN3 CD38 CD48 CD55 CFH CIB2 CLDN5 CLEC2B CLIC2 CNKSR2 COL22A1 CPXM1 CSRP2 CTSS CXCL10 CXCR4 DDX60 DLC1 DNER EEF1A2 EFNB2 ELN EMCN EPHA7 EPSTI1 ERAP2 EVI2A F5 FBXO41 FLG FMO2 FOXF1 FRZB GABRP GATA2 GDF15 GEM GIMAP7 GMNN GP2 GPM6A GRIN3A HAVCR2 HBA1 HBA2 HBB HLA-DMB HPGD HPN ID2 IFI27 IFI44 IFIT1 IFIT3 IFITM1 IL18 IL20RA IL33 IL5RA INHBA IRAG2 ITGB3BP ITGB6 KCNAB1 KL KLF10 LSAMP LSM6 MACC1 MCTP1 MET MPHOSPH6 MRPL33 MS4A8 MSMB MT-CO3 MT1G MYC MZB1 NCKAP5 NEFH NELL1 NKD1 NMI NOMO3 NR4A2 NR4A3 NR5A2 NRXN1 OLFM4 OPRK1 OR51C1 OR51E2 PAK1IP1 PCDH17 PCDHB13 PCSK6 PDE11A PEBP4 PFDN4 PHLDB2 PKHD1 PLAUR PLEKHG1 PLOD2 PLP1 POTEF POTEI PPIL3 PRELID2 PRXL2C PSMB8 PSMB9 PTN PTPRC PTPRT PTPRZ1 RASD2 RBBP8 RBP7 RCAN1 RDH16 RGPD8 RNF43 RPL17 RPL27 RPL31 RPL36A RPL9 RPS11 RPS27 RPS27A RPS29 RPS3A RTP4 S100A2 S100A4 S100A9 S100P SAMD1 SAMD9L SCLT1 SELENOP SERPINB1 SERPINB11 SERPINE1 SERPINE2 SHISA9 SIM2 SLC18A2 SLC19A2 SLC22A3 SLC25A18 SLC25A24 SLC2A3 SLC2A4 SLIT1 SLITRK6 SNAP91 SP8 SPRY4 SPTSSB SRGN ST8SIA4 ST8SIA6 STARD4 STC1 STC2 SULT1C2 SV2B SYT16 TGM4 THBD TM4SF1 TM4SF18 TM7SF2 TMEM178A TMEM229B TMEM97 TMSB4X TRPM6 TSC22D3 TSPAN11 TSPAN7 TYW1B UCHL1 UQCRB VCAM1 ZNF117 ZNF208 ZNF580 ZNG1E
Column: 41698_2025_817_MOESM4_ESM.xlsx-TAN_high-grade_Black_vs_White-Symbol

Genes (123): ABCC11 ABI3BP ACKR1 ACSM1 ADAM33 ADAMTS4 ADAMTS5 ADCY1 ANKRD18B ANO5 APOL4 ARL17A ATP2A3 AVPR1A BHMT2 CAMK2N1 CCDC60 CCN3 CGREF1 CLDN7 COCH COX7A1 CRISP3 CRISPLD2 CYP4B1 CYP4F8 DDIT4 DES DNAH7 DPT EPHA3 EPHA6 EPHA7 FAAP24 FAT3 FCGBP FGF7 FLG FOXF1 FRRS1L FRZB FXYD3 GABRP GBP3 GCSAML GEM GGT6 GLRB GPC6 GPR158 GREM2 GTF2H2 HMGCS2 HPN INHBA IRX4 KCNAB1 KL KRT15 LRCH2 LRRC32 LRRC7 MACC1 MAPK4 MKX MN1 MON1B MSRB3 MTMR2 MUC20 MYCL MYLK NOMO3 NRG4 NRK OGN OPRK1 PAGE4 PDE11A PGM2L1 PLN POF1B POTEF POTEI PPFIA2 PPP1R3C PRDM1 PRIM2 PRRX1 RAB9B RDH16 REEP1 RFLNB RGS4 RHOV RPS26 SCNN1G SCUBE2 SERPINE2 SGK1 SLC16A8 SLC18A2 SMIM31 SPON2 SRPX STAC SV2B THBD THBS2 TIGAR TM4SF18 TMEFF2 TMEM26 TMEM35A TNXB TRHDE TSPAN11 UNC5D UPK3A USP43 VCAM1 VSIG2 ZNF385D
Column: 41698_2025_817_MOESM4_ESM.xlsx-TAN_low-grade_Black_vs_White-Ens

Genes (125): ABCC11 ABI3BP ACKR1 ACSM1 ADAM33 ADAMTS4 ADAMTS5 ADCY1 ANKRD18B ANO5 APOL4 ARL17A ATP2A3 AVPR1A BHMT2 CAMK2N1 CCDC60 CCN3 CGREF1 CLDN7 COCH COX7A1 CRISP3 CRISPLD2 CYP4B1 CYP4F8 DDIT4 DES DNAH7 DPT EPHA3 EPHA6 EPHA7 FAAP24 FAT3 FCGBP FGF7 FLG FOXF1 FRRS1L FRZB FXYD3 GABRP GBP3 GCSAML GEM GGT6 GLRB GPC6 GPR158 GREM2 GTF2H2 HMGCS2 HPN INHBA IRX4 KCNAB1 KL KRT15 LRCH2 LRRC32 LRRC7 MACC1 MAPK4 MKX MN1 MON1B MSRB3 MT-ATP8 MTMR2 MUC20 MYCL MYLK NOMO3 NRG4 NRK OGN OPRK1 PAGE4 PDE11A PGM2L1 PLN POF1B POLR2J3 POTEF POTEI PPFIA2 PPP1R3C PRDM1 PRIM2 PRRX1 RAB9B RDH16 REEP1 RFLNB RGS4 RHOV RPS26 SCNN1G SCUBE2 SERPINE2 SGK1 SLC16A8 SLC18A2 SMIM31 SPON2 SRPX STAC SV2B THBD THBS2 TIGAR TM4SF18 TMEFF2 TMEM26 TMEM35A TNXB TRHDE TSPAN11 UNC5D UPK3A USP43 VCAM1 VSIG2 ZNF385D
Column: 41698_2025_817_MOESM4_ESM.xlsx-TAN_low-grade_Black_vs_White-Symbol

Genes (375): AAGAB AAK1 AARS1 AASDHPPT AASS ABAT ABCB7 ABCC1 ABCD1 ABCD3 ABCE1 ABCF1 ABCG1 ABHD13 ABHD15 ABHD17C ABHD2 ABHD5 ABI1 ABI2 ABL2 ABLIM1 ABRAXAS2 ABT1 ACACA ACACB ACAD9 ACADSB ACAP2 ACAP3 ACBD3 ACER2 ACER3 ACO1 ACOX1 ACSF2 ACSL3 ACSS3 ACTN1 ACTR2 ACTR3 ACTR8 ACVR1B ACVR2A ACVR2B ADAM10 ADAM22 ADAM28 ADAM9 ADAMTS1 ADAMTS4 ADAMTS5 ADAT2 ADCY1 ADCY9 ADGRL2 ADH1B ADH5 ADIPOR1 ADK ADNP ADNP2 ADO ADSS2 AEBP1 AEBP2 AFAP1 AFDN AFF1 AFF3 AFF4 AFTPH AGAP1 AGAP3 AGFG1 AGGF1 AGK AGL AGO1 AGO2 AGO3 AGPAT3 AGPAT5 AHCYL1 AHR AIMP1 AJUBA AK2 AK3 AK4 AKAP1 AKAP11 AKAP19 AKAP5 AKIRIN1 AKR1C1 AKT2 ALDH1B1 ALDH1L2 ALDH2 ALDH5A1 ALDH6A1 ALG10B ALG14 ALG2 ALG6 ALKBH5 ALMS1 AMD1 AMIGO2 AMMECR1 AMOT AMOTL1 AMOTL2 AMPD3 ANAPC13 ANAPC16 ANAPC7 ANGEL1 ANGEL2 ANGPTL1 ANK2 ANKEF1 ANKH ANKIB1 ANKRD12 ANKRD13A ANKRD13C ANKRD22 ANKRD28 ANKRD33B ANKRD40 ANKRD46 ANKRD65 ANO5 ANO7 ANOS1 ANP32A ANP32E ANTXR1 ANTXR2 ANXA11 ANXA3 AP1AR AP1G1 AP1S2 AP2B1 AP3M1 AP4E1 AP5B1 AP5M1 APBB2 APCDD1 APEX2 APH1B API5 APIP APLP2 APMAP APOL2 APOL6 APOLD1 APOOL APP APPBP2 APPL1 AQR AR AREL1 ARF1 ARF3 ARF6 ARFGAP3 ARFGEF1 ARFGEF2 ARFGEF3 ARFIP1 ARGLU1 ARHGAP12 ARHGAP18 ARHGAP19 ARHGAP28 ARHGAP29 ARHGAP32 ARHGAP35 ARHGEF12 ARHGEF17 ARHGEF3 ARHGEF37 ARID2 ARID3A ARID4A ARID4B ARID5B ARIH1 ARIH2 ARK2N ARL1 ARL10 ARL15 ARL3 ARL4A ARL5A ARL5B ARL6 ARL6IP5 ARL6IP6 ARL8B ARLN ARMC8 ARMCX3 ARNT ARNT2 ARPC5L ARPIN ARPP19 ARRB1 ARRDC2 ARRDC3 ARRDC4 ARSA ARSJ ASAH2B ASB8 ASCC3 ASF1A ASH1L ASXL2 ATAD1 ATF2 ATF4 ATF6 ATF7IP ATG12 ATG13 ATG2B ATG3 ATG4C ATG5 ATL3 ATM ATP10A ATP10D ATP11B ATP11C ATP13A3 ATP1B1 ATP1B3 ATP2B1 ATP2B4 ATP5MC3 ATP5PB ATP6AP2 ATP6V0A2 ATP6V0E2 ATP6V1C1 ATP6V1G1 ATP7A ATP7B ATP8A1 ATP8B2 ATP9A ATPSCKMT ATRN ATRX ATXN1 ATXN10 ATXN1L ATXN2 ATXN3 ATXN7 ATXN7L1 ATXN7L3B AXL AZIN1 B3GNT5 B4GALT5 B4GALT6 BACE1 BACE2 BACH1 BAG2 BAG4 BAG5 BAHD1 BAIAP2L1 BAZ2B BBOF1 BBX BCAR1 BCAS2 BCAT1 BCCIP BCKDHB BCL2 BCL2L11 BCL2L13 BCL2L2 BCL7A BCLAF1 BCLAF3 BCORL1 BDP1 BEND3 BEND4 BET1 BEX4 BGN BHMT2 BICD1 BICD2 BICRAL BIRC6 BIVM BKGD BLOC1S2 BLOC1S4 BLOC1S6 BMI1 BMP8A BMPR1A BMPR1B BMPR2 BNC2 BNIP2 BNIP3 BNIP3L BOD1 BOD1L1 BORCS7 BPGM BPNT2 BRAF BRAP BRD1 BRD7 BRI3BP BRINP3 BRK1 BROX BRWD1 BRWD3 BSDC1 BSG BTAF1 BTBD1 BTBD3 BTBD7 BTBD9 BTF3L4 BTG1 BTG2 BTN3A1 BUD23 BZW1 BZW2 C10orf88 C11orf58 C14orf132 C18orf21 C19orf12 C1QTNF6 C1RL C1orf115 C1orf21 C1orf52 C2orf68 C3orf38 C3orf62 C4orf46 CEP15 DCPH1 HDIP1 RLIG1 TSLIG2
Column: 41698_2025_817_MOESM5_ESM.xlsx-Black_high-grade_tumor_vs_TAN-gene_name

Genes (364): AAGAB AAK1 AARS1 AASDHPPT AASS ABAT ABCA1 ABCA5 ABCB7 ABCC1 ABCC4 ABCD3 ABHD13 ABHD18 ABHD2 ABHD5 ABI1 ABL2 ABT1 ACACA ACACB ACAD9 ACADL ACADSB ACBD3 ACER3 ACO1 ACOT13 ACOT7 ACOX1 ACP1 ACSL3 ACSL4 ACSS2 ACTG1 ACTN4 ACTR10 ACTR2 ACTR3 ACTR3B ACTR8 ACVR2B ACVRL1 ADAM10 ADAM22 ADAM28 ADAM9 ADAMTS1 ADAMTS5 ADAMTSL1 ADAR ADAT2 ADCY1 ADCY9 ADD3 ADGRF5 ADGRL2 ADGRL3 ADH1B ADI1 ADIPOR1 ADO ADPGK ADSS2 AEBP1 AEBP2 AFAP1 AFDN AFF1 AFF3 AFF4 AFTPH AGAP1 AGAP3 AGFG1 AGK AGO1 AGO2 AGO3 AGO4 AGPAT3 AGPAT4 AGPAT5 AGR2 AHCYL1 AHR AK2 AK3 AKAP1 AKAP11 AKAP19 AKAP5 AKAP8 AKAP9 AKIP1 AKT2 ALDH1A3 ALDH1B1 ALDH1L2 ALDH2 ALDH5A1 ALDH6A1 ALG10B ALG14 ALG2 ALG6 ALKBH5 AMD1 AMIGO2 AMOT AMOTL1 AMOTL2 AMZ2 ANAPC13 ANAPC16 ANGEL2 ANGPTL1 ANK2 ANKEF1 ANKH ANKIB1 ANKLE2 ANKRD10 ANKRD12 ANKRD13C ANKRD17 ANKRD22 ANKRD33B ANKRD40 ANKRD52 ANKRD65 ANO5 ANO7 ANOS1 ANP32A ANP32B ANP32E ANTXR1 ANTXR2 ANXA11 AP1AR AP1G1 AP1M1 AP1S2 AP2B1 AP3M1 AP4B1 AP5B1 AP5M1 APBA2 APBB2 APC APH1B API5 APIP APLP2 APOL6 APOLD1 APOOL APP APPBP2 APPL1 AR ARCN1 AREL1 ARF1 ARF3 ARF4 ARF6 ARFGEF2 ARFGEF3 ARGLU1 ARHGAP18 ARHGAP28 ARHGAP29 ARHGAP32 ARHGAP35 ARHGEF12 ARHGEF28 ARID2 ARID4B ARID5B ARIH1 ARIH2 ARK2N ARL1 ARL14EP ARL15 ARL4A ARL4C ARL5A ARL5B ARL6 ARL6IP5 ARL6IP6 ARL8B ARLN ARMC1 ARMC10 ARNT ARNT2 ARPC4 ARPIN ARPP19 ARRDC3 ARRDC4 ARSA ARSB ARSJ ASAH2B ASAP1 ASB1 ASCC3 ASH1L ASS1 ASXL2 ATAD1 ATE1 ATF1 ATF2 ATF6 ATF7 ATF7IP ATG12 ATG13 ATG3 ATG4C ATL3 ATM ATOX1 ATP10A ATP11A ATP11B ATP11C ATP13A3 ATP1B1 ATP1B3 ATP2A2 ATP2B4 ATP5F1E ATP5MC3 ATP5PB ATP6AP2 ATP6V0E2 ATP6V1C1 ATP6V1G1 ATP7A ATP8A1 ATP8B2 ATP9A ATPAF1 ATPSCKMT ATRN ATRX ATXN1 ATXN10 ATXN1L ATXN3 ATXN7L1 ATXN7L3B AUTS2 AVPI1 AVPR1A AXIN2 AZIN1 B3GALT2 B3GALT6 B3GLCT B4GALT5 B4GALT6 BACE2 BACH1 BAG1 BAG2 BAG4 BAHCC1 BASP1 BAZ2B BBOF1 BBX BCAT1 BCCIP BCKDHB BCL2L11 BCL2L13 BCL2L2 BCL7A BCLAF1 BDP1 BEND3 BEND4 BEX3 BEX4 BGN BHLHE40 BHLHE41 BICD1 BICD2 BICRAL BIRC6 BKGD BLOC1S2 BLOC1S6 BMI1 BMPR1A BMPR2 BNC2 BNIP2 BNIP3L BORCS5 BORCS7 BPGM BPHL BPNT2 BRAF BRAP BRD3 BRD7 BRD9 BRI3BP BRINP3 BRIX1 BRK1 BRMS1L BROX BRWD1 BRWD3 BSG BTAF1 BTBD1 BTBD3 BTBD7 BTBD9 BTF3 BTF3L4 BTG1 BTG2 BTN3A1 BZW1 C10orf88 C11orf58 C14orf119 C14orf132 C17orf75 C18orf21 C19orf12 C1QC C1QTNF6 C1RL C1orf115 C1orf21 C1orf50 C1orf52 C21orf91 C2orf68 C2orf72 C3orf38 C4orf46 CEP15 DCPH1 FERRY3 HDIP1 RLIG1 TSLIG2
Column: 41698_2025_817_MOESM5_ESM.xlsx-Black_low-grade_tumor_vs_TAN-gene_name

Genes (586): AAAS AADAT AAGAB AAK1 AARS1 AARS2 AASDHPPT AASS ABAT ABCA1 ABCA5 ABCB10 ABCB7 ABCC1 ABCC4 ABCC9 ABCD1 ABCD3 ABCE1 ABCG1 ABHD10 ABHD12 ABHD13 ABHD17C ABHD18 ABHD2 ABHD5 ABHD6 ABI1 ABI2 ABL2 ABLIM1 ABLIM3 ABRAXAS2 ABT1 ACACA ACACB ACAD8 ACAD9 ACADSB ACAP2 ACAP3 ACBD3 ACER2 ACER3 ACLY ACO1 ACOT13 ACOT7 ACOT9 ACOX1 ACOX3 ACP1 ACP2 ACSF2 ACSL1 ACSL3 ACSL4 ACSS2 ACSS3 ACTG1 ACTL6A ACTN1 ACTN4 ACTR10 ACTR2 ACTR3 ACTR3B ACTR8 ACVR1B ACVR2A ACVR2B ACVRL1 ADAM10 ADAM22 ADAM28 ADAM9 ADAMTS1 ADAMTS4 ADAMTS5 ADAMTSL1 ADAMTSL3 ADAR ADARB1 ADAT1 ADAT2 ADCY1 ADCY9 ADD3 ADGRF5 ADGRG1 ADGRL2 ADGRL3 ADGRL4 ADI1 ADIPOR1 ADIPOR2 ADK ADNP2 ADO ADPGK ADRB2 ADSS2 AEBP1 AEBP2 AFAP1 AFDN AFF1 AFF3 AFF4 AFG1L AFMID AFTPH AGA AGAP1 AGAP3 AGFG1 AGFG2 AGGF1 AGK AGO1 AGO2 AGO3 AGO4 AGPAT3 AGPAT5 AGR2 AGT AHCTF1 AHCYL1 AHR AHSA1 AIDA AIF1L AIG1 AIMP1 AJUBA AK2 AK3 AK4 AK6 AKAP1 AKAP11 AKAP13 AKAP19 AKAP5 AKAP8 AKAP9 AKIP1 AKIRIN1 AKT2 ALDH18A1 ALDH1A1 ALDH1A3 ALDH1B1 ALDH1L2 ALDH2 ALDH5A1 ALDH6A1 ALDH9A1 ALG10B ALG14 ALG2 ALG6 ALKBH5 ALKBH8 ALMS1 ALPK3 ALS2 ALYREF AMD1 AMER1 AMIGO2 AMMECR1 AMMECR1L AMOT AMOTL1 AMOTL2 AMPD3 AMZ2 ANAPC10 ANAPC13 ANAPC16 ANAPC7 ANGEL1 ANGEL2 ANGPT2 ANGPTL1 ANK2 ANKDD1A ANKEF1 ANKFY1 ANKH ANKIB1 ANKLE2 ANKMY2 ANKRD10 ANKRD12 ANKRD13A ANKRD13C ANKRD17 ANKRD22 ANKRD33B ANKRD40 ANKRD46 ANKRD52 ANKRD6 ANKRD65 ANKRD9 ANO1 ANO5 ANO7 ANOS1 ANP32A ANP32B ANP32E ANTXR1 ANTXR2 ANXA11 ANXA2 ANXA3 ANXA4 ANXA7 AOX1 AP1AR AP1G1 AP1M1 AP1S2 AP2B1 AP3M1 AP3M2 AP3S1 AP4B1 AP4E1 AP4S1 AP5B1 AP5M1 APBA1 APBA2 APBB2 APC APCDD1 APEX1 APH1A APH1B API5 APIP APLP2 APMAP APOBEC3C APOL6 APOLD1 APOOL APP APPBP2 APPL1 APTX AQR AR ARAP2 ARAP3 ARCN1 AREL1 ARF1 ARF3 ARF6 ARFGAP3 ARFGEF1 ARFGEF2 ARFGEF3 ARFIP2 ARFRP1 ARGLU1 ARHGAP10 ARHGAP12 ARHGAP18 ARHGAP19 ARHGAP20 ARHGAP21 ARHGAP28 ARHGAP29 ARHGAP31 ARHGAP32 ARHGAP35 ARHGEF10 ARHGEF10L ARHGEF12 ARHGEF17 ARHGEF28 ARHGEF3 ARHGEF37 ARHGEF7 ARID1A ARID2 ARID3A ARID4A ARID4B ARID5B ARIH1 ARIH2 ARK2N ARL1 ARL10 ARL13B ARL14EP ARL15 ARL3 ARL4A ARL5A ARL5B ARL6 ARL6IP1 ARL6IP5 ARL6IP6 ARL8A ARL8B ARLN ARMC1 ARMC10 ARMC8 ARMC9 ARMCX3 ARNT ARNT2 ARPC2 ARPC4 ARPC5L ARPIN ARPP19 ARRB1 ARRDC2 ARRDC3 ARRDC4 ARSA ARSB ARSJ ASAH2B ASAP1 ASB1 ASB8 ASCC3 ASF1A ASH1L ASS1 ASXL2 ATAD1 ATAD2 ATAD3A ATE1 ATF1 ATF2 ATF4 ATF6 ATF7 ATF7IP ATF7IP2 ATG12 ATG13 ATG2B ATG3 ATG4B ATG4C ATG5 ATL3 ATM ATMIN ATN1 ATOX1 ATP10A ATP10D ATP11A ATP11B ATP11C ATP13A3 ATP1A1 ATP1A2 ATP1B1 ATP1B3 ATP2A2 ATP2B1 ATP2B4 ATP5F1E ATP5MC3 ATP5MF ATP5PB ATP6AP1 ATP6AP2 ATP6V0A2 ATP6V0E1 ATP6V0E2 ATP6V1A ATP6V1C1 ATP6V1G1 ATP7A ATP7B ATP8A1 ATP8B2 ATP9A ATPAF1 ATPSCKMT ATRAID ATRN ATRNL1 ATRX ATXN1 ATXN10 ATXN1L ATXN2 ATXN3 ATXN7 ATXN7L1 ATXN7L3B AUTS2 AVL9 AVPI1 AVPR1A AXIN2 AXL AZIN1 B3GALT2 B3GALT6 B3GLCT B3GNT2 B3GNT5 B4GALT5 B4GALT6 B4GAT1 BACE1 BACE2 BACH1 BAG1 BAG2 BAG4 BAG5 BAHCC1 BAHD1 BAIAP2L1 BANP BARD1 BASP1 BAZ1A BAZ2A BAZ2B BBOF1 BBS12 BBS4 BBS5 BBS7 BBX BCAR1 BCAS2 BCAS4 BCAT1 BCCIP BCKDHB BCL10 BCL2 BCL2L11 BCL2L13 BCL2L2 BCL7A BCL9L BCLAF1 BCLAF3 BCORL1 BCR BDH2 BDP1 BEND3 BEND4 BET1L BEX4 BFAR BGN BHLHE40 BHLHE41 BHMT2 BICD1 BICD2 BICDL2 BICRAL BIK BIRC6 BIVM BKGD BLCAP BLOC1S2 BLOC1S4 BLOC1S5 BLOC1S6 BLZF1 BMERB1 BMF BMI1 BMP8A BMPR1A BMPR1B BMPR2 BNC2 BNIP2 BNIP3 BNIP3L BOD1 BOD1L1 BORCS5 BORCS7 BPGM BPHL BPNT2 BRAF BRAP BRD1 BRD2 BRD3 BRD7 BRD9 BRI3BP BRINP3 BRIX1 BRK1 BRMS1L BROX BRPF3 BRWD1 BRWD3 BSDC1 BSG BTAF1 BTBD1 BTBD3 BTBD7 BTBD9 BTF3 BTF3L4 BTG1 BTG2 BTG3 BTN3A1 BUB3 BUD23 BZW1 BZW2 C10orf88 C11orf58 C12orf43 C14orf119 C14orf132 C18orf21 C19orf12 C1GALT1 C1GALT1C1 C1QC C1QTNF6 C1RL C1orf115 C1orf116 C1orf21 C1orf50 C1orf52 C1orf56 C1orf74 C21orf91 C22orf39 C2CD2 C2CD5 C2orf68 C2orf69 C2orf72 C3orf38 C3orf52 C3orf70 C4orf33 C4orf46 CEP15 DCPH1 DORIP1 FERRY3 HDIP1 LTAP1 MAPDA MTNAP1 POPDC1 PRMT2IP RLIG1 SAMTOR TSLIG2
Column: 41698_2025_817_MOESM5_ESM.xlsx-White_high-grade_tumor_vs_TAN-gene_name

Genes (490): AADAT AAGAB AAK1 AARS1 AASDHPPT AASS ABAT ABCA1 ABCA5 ABCB10 ABCB7 ABCC1 ABCC4 ABCD1 ABCD3 ABCE1 ABHD10 ABHD12 ABHD13 ABHD18 ABHD2 ABHD5 ABI1 ABI2 ABL2 ABLIM1 ABLIM3 ABRAXAS2 ABT1 ACACB ACAD8 ACAD9 ACADSB ACAP2 ACAP3 ACBD3 ACER3 ACLY ACO1 ACOT13 ACOT7 ACOX1 ACP1 ACP2 ACSF2 ACSL1 ACSL3 ACSL4 ACSL5 ACSS2 ACTG1 ACTN1 ACTN4 ACTR10 ACTR2 ACTR3 ACTR3B ACTR8 ACVR1B ACVR2A ACVR2B ACVRL1 ADA2 ADAM10 ADAM22 ADAM28 ADAM9 ADAMTS1 ADAMTS5 ADAMTSL1 ADAR ADAT1 ADAT2 ADCY1 ADCY9 ADD3 ADGRD1 ADGRF5 ADGRL2 ADGRL3 ADH1B ADI1 ADIPOR1 ADIPOR2 ADK ADO ADPGK ADSS2 AEBP1 AEBP2 AFAP1 AFDN AFF1 AFF3 AFF4 AFTPH AGAP1 AGAP3 AGFG1 AGFG2 AGGF1 AGK AGO1 AGO2 AGO3 AGO4 AGPAT3 AGPAT4 AGPAT5 AGR2 AHCY AHCYL1 AHR AIMP1 AK2 AK3 AK4 AKAP1 AKAP11 AKAP13 AKAP19 AKAP5 AKAP8 AKAP9 AKIP1 AKIRIN1 AKT2 ALDH1A3 ALDH1B1 ALDH1L2 ALDH2 ALDH5A1 ALDH6A1 ALG10B ALG14 ALG2 ALG6 ALKBH5 ALKBH8 ALYREF AMD1 AMIGO1 AMIGO2 AMMECR1 AMOT AMOTL1 AMOTL2 AMPD3 AMZ2 ANAPC13 ANAPC16 ANAPC7 ANGEL2 ANGPTL1 ANK2 ANKEF1 ANKFY1 ANKH ANKIB1 ANKLE2 ANKMY2 ANKRD10 ANKRD12 ANKRD13A ANKRD13C ANKRD17 ANKRD22 ANKRD28 ANKRD33B ANKRD40 ANKRD46 ANKRD52 ANKRD65 ANO1 ANO5 ANO7 ANOS1 ANP32A ANP32B ANP32E ANTXR1 ANTXR2 ANXA11 ANXA3 ANXA4 ANXA7 AP1AR AP1B1 AP1G1 AP1M1 AP1S2 AP2B1 AP3M1 AP4B1 AP4E1 AP5B1 AP5M1 AP5Z1 APBA2 APBB2 APC APCDD1 APEH APH1B API5 APIP APLP2 APMAP APOBEC3C APOL6 APOLD1 APOOL APP APPBP2 APPL1 AQP11 AQR AR ARCN1 AREL1 ARF1 ARF3 ARF6 ARFGAP3 ARFGEF1 ARFGEF2 ARFGEF3 ARFIP2 ARGLU1 ARHGAP12 ARHGAP18 ARHGAP28 ARHGAP29 ARHGAP31 ARHGAP32 ARHGAP35 ARHGEF12 ARHGEF17 ARHGEF18 ARHGEF28 ARID2 ARID3A ARID4A ARID4B ARID5B ARIH1 ARIH2 ARK2N ARL1 ARL10 ARL14EP ARL15 ARL4A ARL5A ARL5B ARL6 ARL6IP1 ARL6IP5 ARL6IP6 ARL8A ARL8B ARLN ARMC1 ARMC10 ARMC8 ARMCX1 ARMCX2 ARMCX3 ARNT ARNT2 ARPC4 ARPC5L ARPIN ARPP19 ARRB1 ARRDC2 ARRDC3 ARRDC4 ARSA ARSB ARSJ ARSK ASAH2B ASB1 ASB13 ASB8 ASCC3 ASH1L ASS1 ASXL2 ATAD1 ATAD2 ATAD3A ATE1 ATF1 ATF2 ATF6 ATF7IP ATF7IP2 ATG12 ATG13 ATG2B ATG3 ATG4B ATG4C ATG5 ATL3 ATM ATOX1 ATP10A ATP10D ATP11B ATP11C ATP13A3 ATP1B1 ATP1B3 ATP2A2 ATP2B4 ATP5F1E ATP5MC3 ATP5MF ATP5PB ATP6AP1 ATP6AP2 ATP6V0A2 ATP6V0E2 ATP6V1A ATP6V1C1 ATP6V1C2 ATP6V1G1 ATP7A ATP8A1 ATP8B2 ATP9A ATPAF1 ATPSCKMT ATRN ATRX ATXN1 ATXN10 ATXN1L ATXN3 ATXN7L1 ATXN7L3B AUTS2 AVEN AVPI1 AVPR1A AXIN2 AXL AZIN1 B3GALT2 B3GALT6 B3GLCT B3GNT2 B4GALT5 B4GALT6 B4GAT1 BABAM2 BACE1 BACE2 BACH1 BAG1 BAG2 BAG4 BAG5 BAHCC1 BAHD1 BAIAP2L1 BASP1 BAZ1A BAZ2B BBOF1 BBS12 BBS7 BBX BCAR1 BCAT1 BCCIP BCKDHB BCL10 BCL11A BCL2 BCL2L11 BCL2L13 BCL2L2 BCL6 BCL7A BCLAF1 BCLAF3 BCORL1 BDH2 BDP1 BEND3 BEND4 BEX3 BEX4 BFAR BGN BHLHE40 BHLHE41 BHMT2 BICD1 BICD2 BICRAL BIRC6 BIVM BKGD BLOC1S2 BLOC1S4 BLOC1S6 BMI1 BMP8A BMPR1A BMPR1B BMPR2 BNC2 BNIP2 BNIP3 BNIP3L BOD1 BORCS5 BORCS7 BPHL BPNT2 BRAF BRAP BRD3 BRD7 BRD9 BRI3BP BRINP3 BRIX1 BRK1 BRMS1L BROX BRWD1 BRWD3 BSG BTAF1 BTBD1 BTBD10 BTBD3 BTBD7 BTBD9 BTF3 BTF3L4 BTG1 BTG2 BTN3A1 BUB3 BZW1 C10orf88 C11orf58 C12orf43 C14orf132 C14orf93 C17orf75 C18orf21 C19orf12 C1D C1GALT1 C1QC C1QTNF6 C1RL C1orf115 C1orf116 C1orf21 C1orf50 C1orf52 C1orf74 C21orf91 C2CD2 C2CD2L C2CD5 C2orf68 C2orf69 C2orf72 C3orf38 C3orf52 C4orf46 CEP15 DCPH1 FERRY3 HDIP1 MTNAP1 POPDC1 RLIG1 SAMTOR TSLIG2
Column: 41698_2025_817_MOESM5_ESM.xlsx-White_low-grade_tumor_vs_TAN-gene_name

Genes (104): ABHD13 ABHD15 ABHD2 ABI2 ABT1 ACAD9 ACADSB ACBD3 ACLY ACOT7 ACP1 ACTR2 ACTR3 ADAM10 ADAMTS1 ADAMTS5 ADAT2 ADNP2 ADPGK AEBP2 AFAP1 AFF3 AFF4 AFG1L AGFG1 AGGF1 AGO1 AGO2 AGO3 AGR2 AHCYL1 AHR AK3 AKAP19 ALDH6A1 ALPK3 AMD1 AMMECR1 ANAPC16 ANGEL2 ANK2 ANKH ANO5 ANO7 ANP32B ANTXR1 AP1AR AP1G1 AP2B1 APOLD1 APPBP2 APPL1 ARF6 ARFGAP3 ARHGAP29 ARID3A ARID4A ARIH1 ARL4C ARL5A ARMC10 ARRDC2 ARRDC3 ASB7 ATF6 ATG12 ATL3 ATP11C ATP1B3 ATP2A2 ATP5MC3 ATP6V0A2 ATPAF1 ATPSCKMT ATXN1L ATXN7 ATXN7L3B AXL BACE2 BBX BCL2L13 BCLAF1 BCORL1 BKGD BLCAP BMPR1A BMPR2 BNIP2 BNIP3L BORCS7 BPNT2 BRAP BRK1 BRMS1L BRWD3 BSDC1 BTF3L4 BTG2 C11orf58 C14orf132 C1orf21 C3orf38 HDIP1 TSLIG2
Column: 41698_2025_817_MOESM5_ESM.xlsx-Tumor_high-grade_Black_vs_Whit-gene_name

Genes (14): ACTR3 ACVR1B AFDN AMD1 AMIGO1 ANTXR1 AQR ARL1 ASXL2 ATP6V1A ATP6V1B2 BAZ1A BBOF1 C1orf21
Column: 41698_2025_817_MOESM5_ESM.xlsx-Tumor_low-grade_Black_vs_White-gene_name

Genes (158): ABCB7 ABCD3 ABCF2 ABHD17C ABHD2 ABHD5 ABHD6 ABI2 ABT1 ACACB ACADSB ACER3 ACSL3 ACTN1 ACTR2 ACTR3 ACVR2B ADAM10 ADAM9 ADAMTS1 ADGRL2 ADGRL3 ADI1 ADNP2 AEBP2 AFDN AFF1 AFF3 AFF4 AGFG1 AGK AGO1 AGO2 AGPAT5 AJUBA AKAP1 AKAP19 AKT1S1 ALDH2 ALDH6A1 ALG10B ALG14 ALMS1 ALPK3 AMD1 AMIGO1 AMPD3 ANAPC13 ANAPC16 ANK2 ANKH ANKIB1 ANKRD40 ANKRD52 ANO1 ANO5 ANP32A ANTXR1 ANXA1 AP1G1 AP1M1 AP3M1 AP5M1 AP5S1 APLP2 APOL6 APOLD1 APPBP2 APPL1 AQP9 AQR AR ARCN1 ARF3 ARFGEF3 ARGLU1 ARHGAP12 ARHGAP18 ARHGAP26 ARHGAP29 ARHGAP32 ARHGAP35 ARID2 ARID4A ARID4B ARIH1 ARL1 ARL5A ARL6IP1 ARL6IP5 ARL8B ARMCX3 ARNT2 ARPP19 ARRB1 ARRDC3 ARSB ARSJ ASB8 ASXL2 ATE1 ATF4 ATG12 ATMIN ATP11B ATP13A3 ATP1B1 ATP6V0A2 ATP6V1A ATP6V1B2 ATP6V1G1 ATP8A1 ATP9A ATRX ATXN1 ATXN1L ATXN7L3B AXL AZIN1 BACE2 BACH1 BAG4 BAG5 BAZ1A BAZ2B BBOF1 BBX BCKDHB BCL2L11 BCLAF1 BCLAF3 BCORL1 BEND4 BICD1 BLOC1S6 BMP8A BNC2 BNIP3L BORCS7 BPNT2 BRAF BRD2 BRK1 BTBD9 BTF3L4 BTG2 BTG3 BTN3A1 BUD23 BZW1 C10orf88 C11orf58 C1RL C1orf226 C1orf74 C2CD2 C3orf38 RLIG1
Column: 41698_2025_817_MOESM5_ESM.xlsx-TAN_high-grade_Black_vs_White-gene_name

Genes (21): ABI2 ACADSB ACTR3 ACVR1B AFDN AFF4 AHCYL1 AMD1 AMIGO1 ANAPC16 ANTXR1 AQR ARF6 ARL1 ASXL2 ATP6V1A ATP6V1B2 BAZ1A BBOF1 BBX C1orf21
Column: 41698_2025_817_MOESM5_ESM.xlsx-TAN_low-grade_Black_vs_White-gene_name

Paper: PMC11779911 (part 3 of 3)
